Paper: PMC12593883
Source: Rummagene, which extracts columns of genes from supplementary tables. Genes are given as human symbols even where the study used another organism, and not in the table's order.

Column: 13100_2025_373_MOESM1_ESM.xlsx-S2-Unnamed_10
Genes (207): CCDC28A BTRC STON2 CPSF2 TCF7L1 YEATS2 VNN1 SEC23A HTR3B EXOC6B B4GALT1 GTF2F2 CAPN12 TK1 RAF1 TULP4 AKAP3 XBP1 USP6 ANKRD55 CERS4 IMMP2L CUL2 MYT1L CRKL DENND3 SH2D4B SLC25A26 CFAP210 AKAP10 FANK1 GREB1 A4GNT TMEM63B ATP2C1 NEK5 SEMA3C GLB1 PXDNL C2orf80 PWP2 CPA6 PDE11A IFRD1 ASCC3 HPS5 SPTLC2 MYO5C MRPL1 ACAP2 RNF38 POLR1D MSH3 SHOC1 SETD2 TRIM66 ZFYVE9 WDR70 MAP3K5 TEX11 TEAD1 ZNF718 ZNF461 PAWR ST8SIA5 GNPDA1 IFT56 SARDH PRKAG2 ITGAE LRIG2 PRPSAP1 CCDC77 SH3PXD2B GRHL3 DNAH3 SUPT3H SCN8A ITGB5 PLPP3 VRK3 RGS17 RUSC2 RGPD1 LRCH1 RNF216 METAP1 RPS6KB1 RAB2A ADGRL3 ZDHHC11B ZNF404 ENPP1 CIT MCC TMEM132B PIBF1 N4BP2 PKD1L2 CTNNA2 MPPED2 DPP8 TATDN3 TMC1 MYCL ANLN NCEH1 TUBA4B OSCP1 MTG1 PALM2AKAP2 BCL2L13 C1orf167 UBE2E1 LHFPL3 RBMS1 NEURL3 C8orf34 DUS2 FRMPD3 EFCAB12 COL4A3 SLC35F2 WWTR1 OSBPL6 NCOA3 SPATA17 USP47 ADGRL2 CLEC16A ZRANB3 EDARADD ARFGEF2 STARD9 GON4L MCM6 ZBTB44 HSD17B11 OSBPL3 RRH ZNF273 ARHGAP12 DIP2B ASAP1 NCOA2 VWA8 MRPL22 ADGRE1 ST6GAL1 SLC43A2 ZNF117 UTRN BIRC6 MYO3B ARHGAP28 HSPA9 COL26A1 TRAPPC9 CCDC47 STAM PCP4 MAPK10 THADA STRN3 DAO SPECC1 CCDC171 ZNF678 ZNF195 MSN DPP6 CAB39L ELMO1 HHLA2 TBXAS1 WBP1L PRRC2B TTC24 DSN1 PHC3 PTGR1 PDXDC1 ABCA1 RAP1A MICAL3 SCUBE2 PRKN TBCD JPH3 ZNF624 SPRED2 PEX5L ZZEF1 DRG2 HEMGN SAR1B DNAAF9 IL6ST EBF4 SNX27 ANXA4 FMN1 PPP4R4 OLA1 CRTC1 PRPF6 EDC3

Column: 13100_2025_373_MOESM1_ESM.xlsx-S7-Unnamed_4
Genes (45): RXFP2 ACOT11 ASIC2 CFAP92 AP3S2 CKS1B ACER1 KALRN ENSA RBL1 STON2 ABCC2 AKAP3 UQCRC1 PHF20 PTAFR PJA2 DNAH17 FER1L5 SLC16A10 IL1RAPL1 NLRX1 RNASE10 ARRB1 SLC41A2 MAPKAP1 RYR2 NAV2 CASP8 MRPS18A NKIRAS1 OPHN1 NDUFAF6 ACSL3 TSPAN16 UBR1 LMBRD1 CEP63 C2orf80 ADCK1 CHURC1-FNTB POLR1A HGSNAT COL14A1 ABCB5
